Paper: PMC9706456
Source: Rummagene, which extracts columns of genes from supplementary tables. Genes are given as human symbols even where the study used another organism, and not in the table's order.

Column: lqac083.pdf-4-Unnamed_0
Genes (24): ADAM10, APBB1IP, CREBBP, EIF3F, INTS12, KPNA3, MEX3C, MRPL19, MYL1, PCNX2, PPP1CB, PPP2R3C, RAB2A, RAB31, RPL29, RTN2, RYR1, SCN3B, SIX4, SNRPD1, TMEM70, TUBG1, WIPF1, ZC3H15

Column: lqac083.nxml--Unnamed_0
Caption: hub gene in another species are reported in Table 1. For each module, Table **2**  Genes correlating the strongest with the module's eigengene (quantifying module membership) in at least two species. Genes in this table are among the top-30 of the module membership and found in experiments of at least two species. The gene name is marked in bold if that gene was listed as a hub gene in Table 1. The column ‘Correlation’ flags ‘positive’ (or ‘negative’) to refer to an observed positive (or negative) correlation with the ‘health phenotype score’ when the gene is upregulated. ‘mixed’ indicates that the experiments did not yield a consensus direction of correlation. Supplement Table 2 extends this list to all genes that appear in the top 30 of modules of two or more experiments. The ‘#Experiments’ column indicates the number of experiments with a module for which the gene was identified as a member. The last column summarizes the report by the OGEE database labeling the gene as essential as in Table 1. *PPP1CA and SQSTM1 (marked by an asterisk) have also been found as hub genes when starting with quantile-normalized data, see Supplement Table S3, which also lists other members of the MRPL and SCN families. +CEBPB, PAXIP1 and PPP1CA (marked by a plus sign) are confirmed by the same analysis on quantile-normalized data presented in Supplement Table S4GeneAC068831.7ADAM10APBB1IPCEBPB+CREBBPEIF3FINTS12KPNA3MEX3CMRPL19MYL1PAXIP1+PCNX2PPP1CA*+PPP1CBPPP2R3CRAB2ARAB31RPL29RTN2RYR1SCN3BSIX4SNRPD1TMEM70TUBG1WIPF1ZC3H15SQSTM1*
Genes (21): ADAM10, APBB1IP, CEBPB, CREBBP, EIF3F, INTS12, KPNA3, MEX3C, MRPL19, PCNX2, PPP1CB, PPP2R3C, RAB2A, RAB31, RPL29, RTN2, RYR1, SIX4, SNRPD1, TMEM70, ZC3H15

Column: lqac083_supplemental_file.pdf-10-MRPL12
Caption: skipped if that is not possible and then marked with ‘no modules found’ in **Supplementary Table S1**  Click here for additional data file
Genes (11): MRPL51, NAA25, NFYA, NKG7, OGA, OR2Y1, PDIA4, PIPOX, PLD4, PPP1CA, PPP3CB
